Paper: PMC13719493
Gene lists read by software from the paper's tables and supplementary files (Rummagene). Names were converted to human gene symbols, whatever the organism studied; row order is not kept.

Column: 41598_2026_64935_MOESM1_ESM.xlsx-Supplementary_Table_1-Unnamed_3
Genes (81): PTK2B, JAZF1, CCDC6, ABI3, IL34, SNX1, PLCG2, GRN, ICA1, MADD, NTN5, TPCN1, TSPOAP1, BLNK, LILRB2, NYAP1, PRKD3, AGRN, MS4A4A, COX7C, ANKH, ADAM10, MME, ABCA1, PLEKHA1, NCK2, CR1, RABEP1, CASS4, WDR12, ECHDC3, EPDR1, CLNK, SIGLEC11, TREM2, SPPL2A, CD33, ACE, MINDY2, WDR81, BIN1, TNIP1, HAVCR2, CTSB, EED, TREML2, INPP5D, ANK3, SHARPIN, SLC24A4, ADAMTS1, HLA-DRB1, SORL1, CTSH, USP6NL, SPI1, RIN3, APH1B, CLU, MAF, EPHA1, MYO15A, SORT1, BCKDK, FERMT2, IDUA, PICALM, TMEM106B, SEC61G, SLC2A4RG, UNC5CL, HS3ST5, TSPAN14, SCIMP, APP, HLA-DQA1, APOE, CD2AP, ZCWPW1, DOC2A, ABCA7

Column: 41598_2026_64935_MOESM2_ESM.xlsx-Supplementary_Table_2-Unnamed_1; 41598_2026_64935_MOESM5_ESM.xlsx-Supplementary_Table_4-Unnamed_16
Genes (91): MS4A4A, RABEP1, MADD, SPPL2A, KLF16, AGRN, WDR81, NYAP1, ACE, MINDY2, EPHA1, APOE, ECHDC3, EED, RIN3, WDR12, JAZF1, COX7C, HLA-DRB1, FOXF1, TREM2, MME, TNIP1, MYO15A, ABI3, RBCK1, TREML2, PTK2B, PLEKHA1, ZCWPW1, LILRB2, APP, PRKD3, RHOH, HS3ST5, BLNK, CLNK, ABCA7, SLC24A4, WNT3, MAF, UMAD1, HLA-DQA1, SHARPIN, SCIMP, BIN1, SNX1, CASS4, ADAM10, GRN, FERMT2, SORL1, TMEM106B, TSPAN14, PRDM7, ANKH, CD2AP, DOC2A, SIGLEC11, CLU, EPDR1, SLC2A4RG, IDUA, CTSB, RASGEF1C, CR1, ANK3, PICALM, APH1B, PLCG2, NTN5, ADAM17, HAVCR2, NCK2, USP6NL, IL34, BCKDK, SORT1, TPCN1, ICA1, CD33, CCDC6, CTSH, SPI1, UNC5CL, SPDYE3, INPP5D, SEC61G, ADAMTS1, TSPOAP1, ABCA1

Column: 41598_2026_64935_MOESM4_ESM.xlsx-Supplementary_Table_5-Unnamed_16
Genes (83): INPP5D, SPPL2A, TREML2, CTSH, CR1, EPHA1, UMAD1, ADAM17, ANK3, TREM2, APOE, SORT1, PICALM, BIN1, USP6NL, ECHDC3, CTSB, ABCA1, SCIMP, PLEKHA1, PLCG2, MINDY2, WDR81, RHOH, GRN, PRDM7, SHARPIN, SEC61G, ZCWPW1, SLC2A4RG, UNC5CL, RBCK1, DOC2A, ADAMTS1, PTK2B, NYAP1, JAZF1, MS4A4A, CLU, SORL1, RIN3, AGRN, APH1B, MADD, LILRB2, ACE, SPDYE3, ABI3, WNT3, RASGEF1C, WDR12, IDUA, PRKD3, NTN5, APP, SLC24A4, HLA-DQA1, CASS4, ADAM10, MME, CD33, BLNK, TSPAN14, SPI1, MYO15A, IL34, ICA1, TMEM106B, ABCA7, CD2AP, ANKH, EED, NCK2, MAF, SNX1, KLF16, HLA-DRB1, TPCN1, HAVCR2, COX7C, TSPOAP1, TNIP1, SIGLEC11
